Source: Rummagene, which extracts columns of genes from supplementary tables. Genes are given as human symbols even where the study used another organism, and not in the table's order.

Genes (103): ABCB1, ACE, ACTA1, ADORA2A, ADRB1, ADRB2, AKT1, AKT2, AR, BACE1, BAX, BCL2, CAMK4, CASP1, CASP3, CASP9, CDK1, CNR1, COG2, CTNNB1, CYP2D6, EGFR, ERBB2, FAAH, FES, FGF1, FGF2, GAD1, GRB2, HBB, HIF1A, HMGCR, HPSE, HSD17B4, HSP90AA1, HTR2B, IDO1, IGF1R, IGF2R, IL2, IL6, IRF4, ITGA2B, ITGA4, ITGAV, ITGB1, ITGB3, LAP3, LDLR, LGALS3, LGALS4, MAPK8, MAPK9, MB, MDM2, MET, MMP12, MMP2, MTOR, MYO6, NOTCH3, NOX4, NPC2, NR3C2, PIK3CA, PIK3CG, PIM1, PLG, POT1, PPARA, PPARG, PROCR, PRSS1, PSEN2, PTPN2, PTPN22, RAB7A, RAC1, RARB, REN, ROCK1, RORC, RPS6KA1, S100A6, S100B, S1PR1, SIRT6, SLC37A4, SMAD2, SMAD3, SRC, SSTR1, STAT3, TACR2, TACR3, TGFB1, TNNC2, TRIM21, TRPV1, TYMS, USH1C, USP14, VEGFA
Column: Table3.xls-Sheet1-IL1B
Caption: Click here for additional data file

Genes (10): AKT1, CASP3, CTNNB1, EGFR, HIF1A, IL1B, IL6, SRC, STAT3, VEGFA
Column: Table4.csv--Name
Caption: Click here for additional data file

Genes (213): ABCB1, ACBD7, ACE, ACR, ACTA1, ADORA1, ADORA2A, ADORA3, ADRA1A, ADRA1D, ADRA2A, ADRA2B, ADRA2C, ADRB1, ADRB2, AKR1C4, AKT1, AKT2, ANXA1, APH1A, APH1B, AR, ARHGAP1, ARHGAP5, ARHGEF12, AZGP1, BACE1, BAX, BCL2, BTK, CAMK4, CASP1, CASP3, CASP9, CBL, CCNE1, CDK1, CHRM1, CHRM2, CHRM4, CITED2, CLC, CNR1, CNR2, COG2, CSDE1, CTNNB1, CYP2D6, DGCR8, DRD1, DTYMK, EGFR, ERBB2, F10, FAAH, FBXW7, FES, FGF1, FGF2, FNTA, FNTB, FYN, GAD1, GALM, GBP1, GDI1, GLRA1, GLRA2, GRB2, GSK3B, GYG1, HBB, HDAC6, HDAC7, HIF1A, HMGCR, HPSE, HSD17B1, HSD17B4, HSP90AA1, HTR1B, HTR2B, HTR2C, HTR6, IDO1, IGF1R, IGF2R, IL2, IL6, IRF4, ITGA2B, ITGA4, ITGA5, ITGAV, ITGB1, ITGB3, ITGB5, ITGB6, ITGB7, ITPKC, KRIT1, KYNU, LAP3, LDLR, LGALS3, LGALS4, LGALS8, LNPEP, MAGEA4, MAPK8, MAPK9, MB, MCAT, MDM2, MEF2A, MET, MMP12, MMP2, MPG, MS4A1, MSN, MSX2, MTOR, MUC1, MYO6, NCSTN, NMRK1, NOTCH3, NOX4, NPC2, NR1D2, NR1I3, NR3C2, OPRD1, P2RY12, PADI1, PDK3, PIK3CA, PIK3CG, PIM1, PIP4K2C, PLA2G2A, PLG, PLIN1, PMP2, POT1, PPARA, PPARG, PPAT, PPM1A, PRDX6, PRKAA1, PROCR, PRSS1, PSEN1, PSEN2, PSENEN, PTAFR, PTGDR2, PTPN2, PTPN22, PTPRA, RAB31, RAB7A, RAC1, RARB, RDM1, REN, RGS6, ROCK1, RORC, RPS6KA1, S100A6, S100B, S1PR1, SIRT6, SLC28A2, SLC37A4, SLC47A1, SLC47A2, SMAD2, SMAD3, SMAD7, SRC, SRP54, SSTR1, SSTR4, STARD5, STAT3, SUB1, SYNCRIP, TACR2, TACR3, TAF13, TFAP2A, TGFB1, TIMM9, TNNC2, TOP2A, TPSG1, TRIM21, TRPM7, TRPV1, TYMS, UAP1, USH1C, USP14, USP19, VAV3, VEGFA, WARS1, XIAP, ZBTB21
Column: Table1.xls-Sheet1-IL1B
Caption: Click here for additional data file

Genes (9): AKT1, CASP3, CTNNB1, EGFR, HIF1A, IL6, SRC, STAT3, VEGFA
Column: fphar-13-903485.nxml--Gene_name
Caption: that the core components of AS-IV have good binding activity with the core targets (**Table 2**)  The binding free energy of AS-Ⅳ docking with core target moleculesSRCEGFRCASP3STAT3VEGFA

Genes (5): AKT1, CTNNB1, HIF1A, IL1B, IL6
Column: fphar-13-903485.nxml--Genes
Caption: that the core components of AS-IV have good binding activity with the core targets (**Table 2**)  The binding free energy of AS-Ⅳ docking with core target moleculesSRCEGFRCASP3STAT3VEGFA

Genes (5): CASP3, EGFR, SRC, STAT3, VEGFA
Column: fphar-13-903485.nxml--Genes_1
Caption: that the core components of AS-IV have good binding activity with the core targets (**Table 2**)  The binding free energy of AS-Ⅳ docking with core target moleculesSRCEGFRCASP3STAT3VEGFA

Paper: PMC9257082
